Paper: PMC9635857
Gene lists read by software from the paper's tables and supplementary files (Rummagene). Names were converted to human gene symbols, whatever the organism studied; row order is not kept.

Column: DataSheet_2.xlsx-Table_S3-Unnamed_2
Caption: the wild castor bean reference genome (Xu et al., 2021) ( Table 1 , **Supplementary Table S1**)  Click here for additional data file
Genes (5): H1-2 H1-0 H1-1 H1-3 H1-4
